Source: Rummagene, which extracts columns of genes from supplementary tables. Genes are given as human symbols even where the study used another organism, and not in the table's order.

Genes (14): ARID1A ATR BRD4 CASP8 CREBBP FBXW7 FLCN JAK1 KRAS MAP3K1 MSH3 RNF43 SMAD4 SOX9
Column: mco-18-03-02612.nxml--Gene
Caption: are related to frameshift mutations and one related to an amino acid substitution (KRAS) (**Table I**)  Patient microsatellite instability analysisFBXW7ARID1AKRASRNF43ATRBRD4CASP8CREBBPFLCNJAK1MAP3K1MLL2MSH3SMAD4SOX9

Paper: PMC9926044
